Gene lists read by software from the paper's tables and supplementary files (Rummagene). Names were converted to human gene symbols, whatever the organism studied; row order is not kept.

Genes (9): VTN IGFBP2 APOD PLTP COMP IGFBP6 IL1RAP SHBG PON3
Column: jciinsight-10-183213-s239.pdf-6-Unnamed_0

Genes (21): CP F9 SERPIND1 C3 SAA1 PRG4 SAA4 CFH ALDOB HPD HP ORM1 LECT2 PI4K2B CPB2 APMAP CRP BTD C2 NAGLU VTN
Column: jciinsight-10-183213-s240.xlsx-Supplementary_Data1-Unnamed_7

Genes (12): SERPINC1 VCAM1 ITIH3 FGB IL1RAP ITIH2 PON3 IGFBP2 CDH5 GSN GPX3 FBLN1
Column: jciinsight-10-183213-s240.xlsx-Supplementary_Data1-Unnamed_15

Genes (10): PCYOX1 C3 APCS CFH GGH PRG4 SERPINF1 LGALS3BP FN1 CFI
Column: jciinsight-10-183213-s240.xlsx-Supplementary_Data1-Unnamed_21

Genes (14): HBA1 APOA1 SERPINA1 ALB ORM1 ITIH1 APOA2 C9 A2M CP HP TF HSPG2 HPX
Column: jciinsight-10-183213-s240.xlsx-Supplementary_Data3-Unnamed_2

Genes (20): APOD IGFBP6 C3 FBLN1 PON3 IL1RAP IGFBP2 PLTP HSPG2 VTN SHBG CRP ADIPOQ GSN PI16 CRISP3 PI4K2B MCAM CLEC3B COMP
Column: jciinsight-10-183213-s240.xlsx-Supplementary_Data4-Unnamed_2

Genes (32): ECM1 ITIH3 THBS4 APP PLTP GNPTG HSPG2 C4BPB F5 ADAMTS13 F9 PROS1 AFM LTBP1 FN1 MASP2 MMRN1 SERPINA5 SOD3 F13A1 PRG4 LCP1 SERPINA10 MCAM APOB CPB2 NID1 APMAP LYZ TGFBI VWF CRTAC1
Column: jciinsight-10-183213-s240.xlsx-Supplementary_Data5-Unnamed_13

Genes (43): CRISP3 FLNA S100A8 H6PD PFN1 TREML1 CAVIN2 SLC4A1 PPIA BLVRB TGFBI ITGB1 FETUB TAGLN2 SELL CTBS IGFBP3 SERPINC1 DBH TNXB SH3BGRL3 AHSG PPIB VCAM1 PKM PGK1 BTD ICAM2 GSN ALDOA LDHB MSN GC IGF1 IGFALS CA2 PLEK IGFBP2 LYVE1 ABRACL LDHA PDLIM1 HPX
Column: jciinsight-10-183213-s240.xlsx-Supplementary_Data5-Unnamed_19

Genes (7): CRP FCN2 PRG4 F13A1 FN1 SAA1 VWF
Column: jciinsight-10-183213-s240.xlsx-Supplementary_Data5-Unnamed_25

Genes (68): HPR F13A1 F9 PROS1 PGK1 TF CRTAC1 F5 ITIH3 FLNA IGFBP3 PDLIM1 HBB MMRN1 PRDX6 ALB ENO1 IGF1 PFN1 TREML1 ADAMTS13 C4BPB ORM2 APMAP VWF THBS4 ECM1 HSPG2 CD5L PPIB SERPINA5 PON3 AFM PLTP HP IGFBP7 CPB2 ANG ADGRD2 FCGR3A PPIA MCAM TAGLN2 TGFBI HBA1 ORM1 APOB PKM F11 SERPINA10 MASP2 ABRACL LTBP1 SH3BGRL3 JCHAIN NID1 LCP1 FETUB H6PD GNPTG PRG4 IGLL5 CAVIN2 FN1 A2M APP SOD3 LYZ
Column: jciinsight-10-183213-s240.xlsx-Supplementary_Data6-Unnamed_11

Genes (51): IGFALS TGFBI AHSG PFN1 PPIA CAVIN2 GSN SAA1 CRISP3 CTBS PRG4 PKM VCAM1 PLEK ALDOA PDLIM1 DBH HGFAC GC PPIB SERPINC1 SH3BGRL3 VWF BLVRB LYVE1 CRP SELL TREML1 HPX MSN CA2 FCN2 LDHA PGK1 ITGB1 FETUB TNXB IGFBP2 H6PD F13A1 S100A8 SLC4A1 LDHB IGFBP3 BTD IGF1 FLNA FN1 ABRACL ICAM2 TAGLN2
Column: jciinsight-10-183213-s240.xlsx-Supplementary_Data6-Unnamed_21

Genes (34): APOD SERPINA6 CDH13 APMAP SERPINC1 APOA2 UMOD HSPG2 SERPIND1 LDHB ADIPOQ GC ORM1 F9 PON3 GSN CCL14 IGFBP2 ADAMTS13 F13B ALDOB MMP2 VCL CDH5 FBLN1 SAA1 PRG4 C2 HP F13A1 APOM CHL1 PLTP CFH
Column: jciinsight-10-183213-s240.xlsx-Supplementary_Data8-Unnamed_2

Genes (321): EFEMP1 APOC3 GP5 F5 HRG ALDOB SPARC COL18A1 SERPINA3 SERPINC1 TPM4 S100A8 KNG1 SLC4A1 DBH CDH5 SERPINA5 VWF AZGP1 IGFBP5 PKM ITIH3 SRGN PFN1 MASP1 C4A C8B C1R FN1 CRISP3 HBB LECT2 C7 PF4V1 CRP IGF2 FCN2 APOL1 TUBB1 F7 APMAP CST3 SHBG CFD ITIH4 FCGR3A C2 PLXNB1 APCS LTBP1 LPA PROC PLEK MMP9 HPR SERPINF1 PI4K2B CFHR2 IGFALS PEPD PDLIM1 UMOD F10 LCP1 MEF2C CFHR4 C4B C5 C4BPA RBP4 FCGR3B ADH4 ICAM2 APOC1 COMP THBS1 TTR AFM C6 JCHAIN ITIH2 TLN1 PI16 CETP IL1RAP LGALS3BP SELENOP ANG APP IGFBP6 CHL1 LILRA3 MINPP1 C1QA MARCO HSPG2 LYZ APOD LRG1 C1QC HGFAC APOH TKT C8A PON1 CDH1 MMRN2 DPEP2 PPIA ABI3BP NID1 C4BPB APOM CD14 HSPA5 PLG BCHE ADAMTS13 PLXDC2 CA1 ICAM1 ANPEP CFI PTPRG VTN PGLYRP2 MMP2 FGFBP2 THBS4 C1S DAG1 APOB KLKB1 MYL6 TGFBI GPLD1 CA2 H6PD CPB2 CFH CAVIN2 CFHR1 ANGPTL3 PROZ COLEC11 ALDOA PLTP LDHB LTA4H IGF1 TNC TAGLN2 MBL2 NOTCH3 MPO APOA2 STXBP5 FBLN1 PZP HP FUCA1 RNASE1 ALB ADGRD2 AMBP C9 CAMP SH3BGRL3 PGK1 CFP HSP90B1 SERPINF2 HPX LUM IGF2R CFHR5 APOA1 ABRACL POSTN COL6A3 B2M BTD CD109 CTBS BLVRB C8G TREML1 PROS1 PROCR F12 F2 IGFBP7 MCAM CAT SAA1 ORM1 TF PTGDS ADIPOQ FLNA ENPP2 ITGB1 NCAM1 H4C1 CDH13 CD163 IGFBP2 S100A9 GNPTG CTSZ IGLL5 PCSK9 LDHA CCL14 MAN2A1 SELL LCAT HPD IL18 CKM SERPIND1 GC NAGLU F11 DPP4 ORM2 AHSG SOD3 MSN CNDP1 ITIH1 VCAM1 SERPINA10 CP RARRES2 SERPINA1 HYOU1 GSN QSOX1 FGB TNXB SERPINA7 PCOLCE C1RL FSD1 MMRN1 APOE A1BG FCN3 HSPA13 OAF PRDX6 PVR VCL PON3 ENO1 CLEC3B AGT LBP C3 CLU GGH PPIB F13B GRID2IP SAA4 FGG COLEC10 CD5L PRG4 CPN2 FCGBP CPN1 FETUB CSF1R OIT3 F9 ECM1 SERPING1 FGA CRTAC1 LCN2 APOF MST1 PRDX2 PF4 C1QB PCYOX1 F13A1 CD44 SERPINA4 KIT PTPRJ TIMP1 CTSG VASN SERPINA6 SPP2 LYVE1 MED13L IGLL1 YWHAZ NRP1 A2M APOA4 LAMP2 VNN1 SPARCL1 CST6 HABP2 GPX3 PPBP IGFBP4 LTF IGFBP3 ATRN SH3BGRL2 PLA2G7 MASP2 HBA1 DNALI1
Column: jciinsight-10-183213-s241.xlsx-Fig1B-Unnamed_0; jciinsight-10-183213-s241.xlsx-Fig1C-Unnamed_0; jciinsight-10-183213-s241.xlsx-Fig1E-Unnamed_0; jciinsight-10-183213-s241.xlsx-Fig1F-Unnamed_0; jciinsight-10-183213-s241.xlsx-Fig4C-Unnamed_0; and 8 more

Genes (21): LECT2 PON3 CCL14 PI4K2B GSN APOD CRP SHBG ADIPOQ HSPG2 SOD3 IL1RAP IGF1 IGFBP2 APOC1 ORM1 HP ITIH2 HPD APOC3 ALDOB
Column: jciinsight-10-183213-s241.xlsx-Fig1D-Unnamed_0

Genes (22): SERPINC1 APCS PCYOX1 CFH CFI GGH GSN PON3 IL1RAP LGALS3BP CDH5 C3 PRG4 IGFBP2 FBLN1 ITIH3 ITIH2 VCAM1 FGB FN1 SERPINF1 GPX3
Column: jciinsight-10-183213-s241.xlsx-Fig1G-Unnamed_0

Genes (9): IL1RAP C3 CRP VTN SHBG ADIPOQ APOD HSPG2 PON3
Column: jciinsight-10-183213-s241.xlsx-Fig2B-Unnamed_0

Genes (17): CFH PON3 C2 GSN ADIPOQ SHBG CRP IGFBP2 GC VTN SERPINC1 PLTP VCAM1 CRISP3 PI4K2B IL1RAP C3
Column: jciinsight-10-183213-s241.xlsx-Fig3C-Unnamed_0

Genes (30): SERPINC1 LDHB CHL1 C2 CDH13 IGFBP2 ORM1 CFH ADIPOQ F13B CDH5 CCL14 FBLN1 F13A1 SERPINA6 GSN MMP2 PLTP APOD HSPG2 PTPRG ADAMTS13 PON3 HP F9 APOA2 UMOD APOM GC VCL
Column: jciinsight-10-183213-s241.xlsx-Fig5A-Unnamed_0

Genes (49): PI16 VCL SOD3 HSPG2 ORM1 FBLN1 F13A1 APOC1 GC IL1RAP SERPINC1 PKM APOM PRG4 ITIH2 CDH13 IGFBP6 ALDOA APOD ALDOB APMAP COMP GSN UMOD PON3 CDH5 COL6A3 ADAMTS13 AZGP1 SELL APOA1 ADIPOQ HP NCAM1 CRP LDHB SHBG CLEC3B PLTP MMP2 APOA2 CHL1 CCL14 CFH CRISP3 C3 IGF1 SERPINA6 IGFBP2
Column: jciinsight-10-183213-s241.xlsx-Fig5B-Unnamed_0

Genes (23): APOC3 APOC1 CRP APOM C2 ITIH2 IL1RAP C3 SELL CFH APOA2 CDH5 ADIPOQ APOA1 PLTP SERPINA6 APOD VTN HP FLNA SHBG SERPINC1 CP
Column: jciinsight-10-183213-s241.xlsx-Fig5B-Unnamed_4

Genes (8): PRG4 LGALS3BP ADIPOQ CRP IL1RAP APOD UMOD GSN
Column: jciinsight-10-183213-s241.xlsx-FigS3A-Unnamed_0

Genes (8): GPX3 SERPINF1 VCAM1 ITIH3 PCYOX1 FN1 APCS LGALS3BP
Column: jciinsight-10-183213-s241.xlsx-FigS3B-Unnamed_0

Genes (20): APOD C3 ADIPOQ CRP VTN HPD SOD3 LECT2 IGF1 UMOD PON3 APOC3 CCL14 APOC1 IL1RAP SHBG SERPINA6 HSPG2 ALDOB IGFBP2
Column: jciinsight-10-183213-s241.xlsx-FigS3C-Unnamed_0

Genes (6): SHBG COMP PF4V1 IGFBP6 IGFBP2 APOD
Column: jciinsight-10-183213-s241.xlsx-FigS6B-Unnamed_0; jciinsight-10-183213-s241.xlsx-FigS6F-Unnamed_0

Genes (322): GC PLA2G7 HPX GPX3 IGF2R ICAM1 C8G VTN CPN2 ADGRD2 EFEMP1 BTD CD14 ABRACL PLEK IL18 CDH5 CST3 CFI ENO1 C1QB C5 FBLN1 CA2 C4BPB CFH CD163 FGB RARRES2 ALDOB PRDX6 ALDOA TNC A1BG SERPINA6 C1S HSPG2 APOA4 S100A8 MED13L OIT3 MBL2 F13A1 GRID2IP PZP IGFBP5 TLN1 MEF2C APCS ANGPTL3 NRP1 APOB IGFBP7 HPR IGF1 DPP4 C1QC MMP2 SPP2 ICAM2 MMP9 C3 ABI3BP C9 PTPRJ AZGP1 VCL APOD LAMP2 CAVIN2 CTSG CFHR2 AHSG CFP LYZ HSPA13 COL18A1 PCSK9 C4BPA CPB2 ORM1 PDLIM1 SERPINA7 KIT HSP90B1 CRP ORM2 PLXDC2 DAG1 NID1 COL6A3 LDHA GSN C2 FCN2 PPIB LTF F2 CKM TTR FGA COMP C7 FN1 ADAMTS13 LRG1 PVR CHL1 IGFBP6 FLNA PTPRG ANG APOL1 F9 SRGN CFD JCHAIN HBA1 CD5L IGFBP4 LUM ITGB1 CST6 MSN PGLYRP2 CTBS PRDX2 MPO C1RL TPM4 VCAM1 UMOD LCN2 C4A BLVRB F13B LTA4H FCN3 HPD DBH STXBP5 VASN PI16 KNG1 ANPEP TNXB POSTN SH3BGRL3 PKM SERPINA3 PON1 ITIH1 TKT F7 MYL6 CLEC3B IL1RAP PPBP TIMP1 CPN1 FGFBP2 TREML1 SOD3 SLC4A1 C8A ATRN SPARC APOC1 CDH1 CRTAC1 CD44 PROZ MINPP1 THBS1 PCOLCE PTGDS CFHR5 C8B SERPINA1 SERPINF2 SELENOP APP SAA1 CTSZ SH3BGRL2 PCYOX1 CD109 RBP4 HRG HGFAC LTBP1 GPLD1 PI4K2B SERPING1 CLU PRG4 PFN1 GP5 MASP1 DNALI1 C1QA GNPTG LECT2 SERPIND1 LBP MST1 COLEC11 PLTP IGFALS OAF GGH ADIPOQ TUBB1 TGFBI APOH SAA4 CCL14 CNDP1 ENPP2 FSD1 VNN1 PPIA VWF C4B FCGR3B HYOU1 PROS1 CAMP MASP2 APOA2 COLEC10 AGT C1R APOM FGG PGK1 MAN2A1 SERPINA5 NCAM1 C6 F5 LDHB FETUB APOC3 IGLL5 THBS4 PLG PEPD IGFBP2 PF4V1 A2M LGALS3BP AFM NAGLU LCAT QSOX1 PROCR HABP2 IGF2 H4C1 ITIH4 SERPINF1 APOF F11 MMRN1 SERPINA4 ECM1 PROC F12 CAT B2M YWHAZ APOA1 IGLL1 RNASE1 LYVE1 NOTCH3 HBB SERPINA10 HP ITIH3 FCGR3A LCP1 BCHE CSF1R AMBP F10 ALB MMRN2 IGFBP3 S100A9 CFHR1 PLXNB1 FUCA1 KLKB1 SERPINC1 TF CA1 SPARCL1 CRISP3 APMAP PF4 MARCO PON3 APOE HSPA5 H6PD SHBG CETP CFHR4 TAGLN2 SELL FCGBP CFL1 MCAM CDH13 ITIH2 DPEP2 CP ADH4 LILRA3 LPA
Column: jciinsight-10-183213-s241.xlsx-FigS7B-Unnamed_0

Genes (989): PRKCSH PFDN5 ALDOB MUC5B RNF38 TTR FCGR2A PRSS2 C8A COL1A1 TPI1 MRC2 HBA1 CAT ZNF548 SUGT1 IGF2R DNAJB11 SORT1 SERPINA10 PGK1 LY6G6F-LY6G6D APOH CR2 GTF2IRD1 IPMK ADIPOQ PPIB PAFAH1B1 H2BC12 FBLN1 NME2 FGB RASGRP3 RIMS1 ART3 OGN ALAD NEGR1 ITGB2 HLA-C UGT3A2 SH3BGRL3 PF4V1 SEC22B USP1 NAGPA HBB SFTPA2 RAB7A SERPINF1 HPX VCAN PCSK9 HBA2 SBNO2 LGALS3 LSAMP DNAH7 CGA CAMSAP3 TNC ANKH PTPN6 EIF4A2 NOTUM CRHBP AOC3 CD14 UBE2V1 CD36 ICAM3 RAB11A MAPRE1 SERPINA6 CNTN1 PCSK6 EHD3 KPRP ICAM1 PIK3AP1 GGH SPTB UGT8 ENG TRA2B SCYGR5 ORM2 ANXA6 ANXA7 LCN2 PZP AFM EFEMP1 SELP TXN SPARCL1 SERPINA3 LDHB UBXN2B CCL5 A2M ILK CRP C5 FBXW10 PIEZO1 FGFR1 DCDC1 ANKRD62 GC ITLN1 BRPF3 TUBB LEPR CKM IL1RAPL2 DACT2 H2AC14 IFIT2 CNDP1 CILP CAMP PEBP1 VIM SIRPA CASP4 NELL2 TUBA4A LRP1 ARG2 ANPEP CSTB RECK CNTN3 PLEK CLU COLEC10 CA2 DPP4 SSC5D C1S COL15A1 F7 CHGA VPS26C CTSD RAB27B L1CAM TTN IGFL4 FAM20C INHBC SDCBP APLP2 PLSCR1 CFHR4 IL6ST CFL1 LOX STRADA EXTL2 FSTL1 LOC102723407 MYOC ZNF513 SCFD1 ACE MEGF8 PSMA6 PLTP SNCA ITGA2 RBP3 PRTN3 ST3GAL6 USP19 GSS HIBCH ALDH1A1 RELN EXT1 CPB2 MAN1A1 CDC5L P4HB LLGL2 LDHA MCTP1 PROC LCAT LYZ HSP90B1 TREM2 TMSB4X PCYOX1 TFPI NELFE CHERP VCL CFP GPR151 MMP8 THBS4 FAM3C CTSA KNG1 EFCAB13 RYR1 NAPG NSD3 FCGR3A LAMC1 ADAMTS19 COL6A3 ITIH4 SOD1 LDLR KLHL28 CTSB DEFA1 AXL SAA2-SAA4 TLN1 PEAR1 STOM CTSF ACTBL2 CILP2 BICDL2 TKT IGFBP5 CD84 PF4 FGFBP2 EXT2 ZFAND2B GPI BLMH IGFBP7 APOD PDIA6 CAPG APOA2 ADGRL4 BPIFB1 FABP5 IGFBP4 MROH2A F11R PSMB1 LMAN2 APOF OAF SELL AMY2A NTRK2 ZNF267 CPN1 HRG NSFL1C APP VAPB LCP1 TRIM17 FCGR3B B4GAT1 TRMU ZNF665 FAM76B PSMB4 CAPN1 PIGR MB APOA1 DCTN2 LRG1 MS4A8 PDLIM7 ATP2B3 FLT4 MST1 F12 LPA CMPK1 F8 CSH1 PRNP MYO7B PCOLCE FUCA2 HYOU1 GM2A CORO1A PFN1 GPNMB CD44 DMXL1 RETN SLC38A10 DAG1 GSTO1 PRDX6 ANG LRIT2 SFTPD AGT CLEC3B ARPC4-TTLL3 APCS SH3BGR CSRP1 ARFGEF3 ALCAM AZGP1 LAMP1 SERPIND1 RCBTB2 IGFBP1 HPR VCAM1 SELENOP PRR23B NECTIN3 FCRL5 FERMT3 CYFIP1 PARK7 GMFB CNTN4 SETD1B TAGLN2 A1BG DARS1 GPLD1 RAC2 ITGA2B CYCS CD5L ZBTB7B UMOD PLA2G7 SAA1 GOLGA8F LTBP1 CFI PTX3 SOD3 COL6A1 HAMP TALDO1 DBH C1QB ADAMDEC1 ADAM28 FGG FN1 OSMR CEACAM1 ATRN MAN2A1 KRT6B ITGAM EFL1 NUCB1 ZNF594 TPM3 DSC2 GOLM1 SLC6A16 CSF1R YY1AP1 DSTN RIC8B FGL1 NRP1 RBP4 TGFBI MGAT1 MINPP1 B3GNT8 ZFTRAF1 CDH2 NOTCH3 USPL1 VTN PTGDS GPX3 RCAN2 CES1 HABP2 LTA4H DBNL PLXNB1 CDHR2 REG1A HGFAC ADAMTSL4 MDH1 GNPTG LGALS3BP PGD CPQ IQUB C6 COLEC11 ACTR2 STXBP4 PPP1R21 MNDA HSPA1L TBCA MAN2A2 TENM1 NPC2 MERTK FCN3 ALDH4A1 CTSS LECT2 ARPC5 ENPP2 MBL2 BLTP2 GHR PDCD1LG2 HSPA1B NFX1 VASN GSR CRY2 LILRA3 PROB1 F10 STAB1 FETUB LBP RAB8B ROBO4 PGLYRP1 COL3A1 LAMP2 QSOX1 TMPRSS6 GTF3C1 XPNPEP2 SOX30 CDHR5 ASCL3 CTSZ PDGFRB IGFBP6 CCN3 ADGRF5 ICA1 C1RL HP SELENBP1 HTRA1 ABI3BP GP1BB IGLL1 RECQL5 CSNK1A1 NID2 FCGRT BPGM FGA TPM4 MSN NEO1 LAMB2 C7 PPP2R5A GP6 ADH4 N4BP2L1 MEGF9 CADM1 GRN TRMT1L LASP1 CHL1 EPX CFHR1 COL18A1 CALM1 HBD MPIG6B HERC2 DPEP2 CAPZA3 C4A PI16 PARVB COTL1 PLXNB2 CD55 ICOSLG IDH1 ALB ERAP2 IGLL5 OLFM1 H2AC20 PPIA RAB1B HPRT1 COMP PCMT1 FGF14 NOTCH2 GGNBP2 MYH9 HSPA8 CSPG4 FCN2 ENO1 SMTN CCL14 TXNDC17 SERPINF2 GRAMD1A APOC3 SEMA4B ACTN1 F2 OXSR1 ZNF587B TREML1 MYL6 TARBP1 LRWD1 CCL18 PABPC1 CD3G ACTA1 LINGO2 SLC2A1 MTPN ISLR PTPRG S100A8 ADGRD2 YWHAZ LHX8 ALDH2 FHL1 PTPRM RAD9B ITGA1 ZFC3H1 SAMD4B MMRN1 FCGBP EEF1G CETP FKBP2 SPARC PLXDC2 RNH1 PLG KIF15 FBN1 ZNF511-PRAP1 GP9 PNP LUM LEP GSN HYAL1 C1R RALA CAPZA1 CTSC LGALS1 HSD17B2 F13A1 GALNT2 WASHC2C SLC3A2 ITGB1 EIF5A MAPK8IP3 ASPM SPP2 CRISP3 ALDOC CD93 F13B CTBS SH3BGRL NOTCH1 HSPG2 TPP1 SERPINB8 NBEAL1 TXNDC5 SERPINE1 C4BPA H3-3A SLC25A13 ARF3 SIGLEC14 KLKB1 VASP CFHR3 PEPD S100A4 CD163 APOB LIPG PAM CACNA2D1 PPBP ABRACL VWF ROR1 TPM1 CCDC85C NAGLU TIMP1 ITGB3 INSR RNASE3 ELANE HSPH1 RAB13 PEBP4 XPO7 NRCAM SERPING1 SNAPC1 HSPA5 SRGN APOC4 SERPINB1 PTPRF CRTAC1 MARCO BLVRB CALR AK1 GOT1 CAP1 RBBP9 GPT KLHDC4 NRP2 ICAM2 ENPEP TPT1 SERPINA1 COL1A2 FBXW11 GGA1 WDR1 CHI3L1 LEFTY2 PDIA3 VNN1 FRYL ITIH1 APOC1 PYGL TRHDE CDR2L CDH6 PSG4 ITGA6 CLIC1 ITIH3 CFH CDH5 MIF GUSB SERPINC1 DNALI1 PRG2 HPD GP1BA LOXL2 PTPRB RTN4RL2 TYMP STK25 UGP2 GAPDH OSCAR IDE NECTIN1 FAP PHLDB1 F5 SHBG LILRB5 DNAH14 GNS PAPLN DBI MASP2 DDIAS TMEM255A ERAP1 ANXA3 RPGR ASPN CCT8 PSAP POFUT4 CST6 DPT GOLPH3L KIAA1958 PTGER4 NME3 ERVW-1 CCT6A PGLYRP2 PVR RAB6A CLC IGF1 APOM ARPC3 CD248 CPN2 F9 C2 ADAMTSL2 AHCY CCDC15 ANTXR2 UROS LIPC CTAGE1 POSTN HEXB PRKCD PRR12 PCDH12 COPS3 FLNA CAPN7 GLIPR2 DOCK8 VSIG4 STEAP2 LDHAL6B BCHE HEG1 C8G IGFBP3 PAEP C3 SAA2 OIT3 SYCP1 ZNF320 IGFALS ITSN2 S100A9 LTF MASP1 IGFBP2 APOE AMER1 E2F4 IHH BACE2 DBN1 KRT1 CA1 B2M RNASE1 RAP1B CR1 LAMB1 PTPRS PTK7 NCAM1 PSG1 ITIH2 MMP2 MORF4L2 NUTF2 FLI1 ATIC CEP95 SCAP SPDYC PTPRJ SECTM1 AHSG WAPL PKHD1L1 SERPINA4 ECM2 PODXL FAH PRG4 RAN CLSTN1 CD109 ZYX MGP TUBB8 FSIP1 PGAM1 S100P SHANK3 CCN2 CP ZNF865 FBF1 IGF2 ABHD14B CDH1 HSP90AA1 ATP10A SHH KRT5 C9 CEP192 OBI1 CFHR5 ZNHIT3 ZNF701 F11 LGALSL KRT9 PXDN APOA4 ARHGDIB HSPB1 KLHL18 ORM1 HPCAL1 DSG2 MTMR6 FRMPD1 UBB SLC4A1 SERPINA5 REG3A H6PD PDLIM1 DSC1 BTD MPO TUT4 PLA2G4D DKK3 LYVE1 PECR C4BPB GDI2 PDLIM5 ACAN RHOBTB3 SH2D4B TRO IL1RAP ASGR2 NBL1 GPX1 SERPINA7 MCAM GRM7 SPINK5 GSTP1 PSMA5 ADA2 MAP2 SLC2A3 G6PD LAMA2 H4C1 ERF CTF1 PON1 MMRN2 ZNF469 PROS1 SASH1 FKBP1A TOPORS PRDX2 RNASE4 PON3 LILRB1 INPP5F TUBB1 MANBA TIE1 FUCA1 DMKN APOL1 MMP9 CTSH DISP3 RPS9 MET TUBA1B ANTXR1 SORL1 CDH13 MANF CFD FCHSD2 APMAP SBSN ANGPTL3 CDC42 ZNF621 PROCR TGFB1 MRTFA SLC12A5 INTS8 PLIN4 PRCP RBBP8 S100A11 ENTPD5 OLFM2 RAB10 CD59 ECM1 CST3 PM20D1 POLN ALDOA ACTR3 ADGRG6 GP5 PTPRK MEX3A PKM CTSG APOA5 BIN2 C1QA S100A6 FCN1 JCHAIN TNXB C8B CFHR2 LACRT C1orf56 C4B RMDN2 NCAM2 PRDX1 SLC4A5 FGL2 NECAB2 CAVIN2 FOLR2 THBS1 TNPO3 CGB1 CFAP65 HPSE ADAMTS13 COL12A1 NCKAP5 EP300 CD99 SERPINA11 MRC1 C1QC NID1 RNASE2 TF PCDH18 DNM1L SH3BGRL2 BST1 KIT PROZ HSP90AB1 PECAM1 S100A12 RARRES2 AMBP TIMP2 CALU
Column: jciinsight-10-183213-s241.xlsx-FigS8A-Unnamed_0

Paper: PMC11790031
